Paper: PMC8761437
Source: Rummagene, which extracts columns of genes from supplementary tables. Genes are given as human symbols even where the study used another organism, and not in the table's order.

Column: JCLA-36-e24108.nxml--Targeted_genes
Caption: miRNAs. An interaction network of selected exosomal miRNAs and genes was constructed. In all, 1**2**  Interaction of 10 selected genes with upstream miRNAs and downstream genesIGF1MYCNAGO4CDC27CCND2FOSPTENCDK6CDKN1BCCND1
Genes (10): AGO4 CCND1 CCND2 CDC27 CDK6 CDKN1B FOS IGF1 MYCN PTEN
